Gene lists read by software from the paper's tables and supplementary files (Rummagene). Names were converted to human gene symbols, whatever the organism studied; row order is not kept.

Genes (13): TNF, SIRT3, SIRT5, CD274, CXCL8, VEGFA, SIRT4, SIRT6, HSPA5, SIRT7, SIRT1, ACTB, SIRT2
Column: 41392_2023_1314_MOESM1_ESM.docx-0-Gene_symbols
Caption: indicator and P53 (stress-associated factor), indicating that tumor cells are undergoing stress (Supplementary Fig. S**1**)  Supplementary Materials

Paper: PMC10015075
